Paper: PMC7031296
Source: Rummagene, which extracts columns of genes from supplementary tables. Genes are given as human symbols even where the study used another organism, and not in the table's order.

Column: 41398_2020_752_MOESM12_ESM.docx-0-Supplementary_Table_S4_Top_20_suicide-associated_DMPs_in_human_CER_5
Caption: overview of the methodological approach used in this study is given in Supplementary Fig. **S4**  Suppelementary Table S4
Genes (10): RASD2, RPTOR, IRF2, PTPRN2, SEMA5B, SEPTIN9, CUTC, RNASEL, SLCO5A1, ZIC1

Column: 41398_2020_Article_752.nxml--Hg19
Caption: significant (Sidak-corrected P < 0.05) DMRs in the PFC and CER, respectively (see Table **1**)  Comb-p differentially methylated region (DMR) analysischr21:40759534-40759695PSORS1C3LGALS1chr22:17956453-17956561CHMP1B2PFARP1SLC44A4WWTR1MED13LCALML6CD81-AS1
Genes (6): MED13L, WWTR1, FARP1, SLC44A4, CALML6, LGALS1

Column: 41398_2020_752_MOESM11_ESM.docx-0-Supplementary_Table_S3_Top_20_suicide-associated_DMPs_in_human_PFC_5
Caption: < 5E-05 suicide-associated differentially methylated loci identified in the PFC, listed in Supplementary Table **S3**  Suppelementary Table S3
Genes (15): GNS, ZFPM2, COX5B, LAMA2, FUZ, DAP, UTP14C, TTLL9, PRKCE, ELAVL4, ATP2B4, TBC1D1, C19orf38, FASTKD4, NEK9
